Gene lists read by software from the paper's tables and supplementary files (Rummagene). Names were converted to human gene symbols, whatever the organism studied; row order is not kept.

Genes (18): ANPEP, CD14, CD19, CD2, CD22, CD24, CD4, CD5, CD6, CD7, CD8A, CD9, CR2, DPP4, FCER2, FUT4, ITGB2, MME
Column: DataSheet1.pdf-1-Unnamed_0

Paper: PMC11427415
